Paper: PMC3479407
Gene lists read by software from the paper's tables and supplementary files (Rummagene). Names were converted to human gene symbols, whatever the organism studied; row order is not kept.

Column: v1.xml-Table_I-Unnamed_0
Genes (25): ACTN3 AKR1C3 CD59 CETP CHRNE ECEL1 EDARADD KCNAB3 KLHDC7B LAG3 LTBR MPI MSRB2 NAV1 OLFML2A POU3F1 PRKG2 RASL10A RUNX2 SDS SNTB1 SYDE1 TFAP2E WT1 ZNF710

Column: v1.xml-Table_I-dMϕ_vs_HC
Genes (29): ACTN3 ADAMTS13 CDH10 CDH9 CMTM5 CPZ DUOX2 FRMPD2 HOXB1 IL22RA1 INCA1 KRT86 LACTB LRRC4 LTBP3 NPAP1 OXCT2 PSTPIP1 S100A2 SLC4A3 SLCO4A1 SMPD3 SPARCL1 SUSD2 TFAP2E TNFRSF9 TSPYL5 VDAC1 ZNF385A

Column: v1.xml-Table_II-A_Maternal_vs_Fetal
Genes (14): ACOT11 ACTN3 AKR1C3 CHRNE DUOX2 EDARADD INCA1 LAG3 PLEK2 POU3F1 PRKG2 TFAP2E TMEM102 WT1

Column: v1.xml-Table_II-Unnamed_2
Genes (49): A2M ABI3 AGO4 ANKRD9 ARL4A ATF5 BLNK C1QA C1QC C1S C3 CALHM5 CCDC57 CCL13 CCL14 CCL5 CD163 CD226 CD300LG CD4 CEBPG CFLAR CMKLR1 CTNNAL1 CTNND1 CTSK CTSZ DCHS1 DIO1 ENG FAM110A FCGR2A FCGR3A FGD4 FOLR2 GABARAP GAS2L1 GIMAP5 GNA13 GNPDA1 GPNMB GSN HAMP HMOX1 HNMT HTR2B HYAL2 LPAR5 XAF1

Column: v1.xml-Table_II-Unnamed_4
Genes (40): ASGR2 AZU1 BABAM2 CBFA2T3 CCIN CD48 CD5 CD6 CDKN2B CLDN15 CLEC3B CRHBP CSF3R CST7 F12 F2RL2 FAM186B IL32 INPP5J KRT23 LILRB5 LYVE1 MEFV NUMA1 NYX PIP PLEKHG5 PVALB RNASE1 RUFY3 SDC4 SLC7A7 SNX8 SORBS3 TADA3 TBC1D14 THOC6 TIMD4 TNFSF12-TNFSF13 TRIM69

Column: v1.xml-Table_II-Unnamed_6
Genes (44): FCGR3B FGR FXYD1 GNLY GPR21 GSG1 HP ICAM2 ICAM3 IL12RB2 IL1B KCNE1 LAIR2 LCK LMO2 LTBP3 MFAP4 MKNK2 MPHOSPH9 NFE2 NKG7 NR1I2 OGFR P2RX1 P2RY2 PLAC8 PRR5 PRTN3 PTPA PTPN7 PTPRCAP ROBO4 RUNX3 S100A5 SACK1F SCNN1A SERPINF1 SLC45A1 SPN TBC1D10C TLR9 TMC6 TSPAN32 VAV1
